Paper: PMC8167930 (part 4 of 4)
Source: Rummagene, which extracts columns of genes from supplementary tables. Genes are given as human symbols even where the study used another organism, and not in the table's order.

Column: mmc4.xlsx-Supp_Table_10_PDCL_SV-Unnamed_62
Caption: Supplementary Tables 8 to 14
Genes (1851): A1CF AAAS ABCA12 ABCA5 ABCA8 ABCA9 ABCB4 ABCB5 ABCC11 ABCC3 ABCC8 ABCC9 ABHD3 ABI1 ABLIM3 ACBD4 ACER1 ACER3 ACOXL ACSBG1 ACTN4 ACVR2A ACYP2 ADAM12 ADAM2 ADAM22 ADAM32 ADAMTS12 ADAMTS2 ADAMTS20 ADAMTS3 ADAMTS7 ADAMTSL1 ADARB1 ADARB2 ADCY9 ADCYAP1 ADGB ADGRB3 ADGRE1 ADGRE3 ADGRL2 ADGRL3 ADIPOR1 ADK AEBP2 AFAP1L1 AFF1 AFF3 AFG1L AGAP3 AGBL4 AGO2 AGO3 AGPAT1 AGR2 AGR3 AHNAK2 AHRR AKAP13 AKAP6 AKAP9 AKT3 ALDH1A1 ALDH1A2 ALDH3A2 ALK ALKBH5 ALMS1 AMN1 ANAPC10 ANAPC11 ANGPT4 ANK2 ANK3 ANKH ANKIB1 ANKRD11 ANKRD18A ANKRD27 ANKRD33B ANKRD36 ANKRD44 ANKRD45 ANKRD6 ANKRD66 ANKS1B ANKUB1 ANLN ANO2 ANO3 ANO4 ANO5 ANXA4 ANXA6 AOPEP AP1M2 AP1S3 AP2A1 AP2B1 AP3D1 APBA1 APBA2 APOH APPBP2 AQR ARB2A ARF4 ARFGEF2 ARHGAP15 ARHGAP21 ARHGAP22 ARHGAP24 ARHGAP27 ARHGAP32 ARHGAP35 ARHGAP42 ARHGAP6 ARHGEF11 ARHGEF3 ARHGEF38 ARHGEF7 ARID1A ARID2 ARID3A ARID4B ARID5B ARIH1 ARL1 ARL10 ARL13B ARL5A ARL5B ARMC7 ARMH3 ARNT2 ARPP21 ARRB1 ARRDC4 ARSG ASAP2 ASCC1 ASIC2 ASPH ASPSCR1 ASRGL1 ASTN1 ASXL3 ATE1 ATF3 ATG10 ATN1 ATP13A4 ATP1B1 ATP1B2 ATP2A2 ATP2B2 ATP4B ATP8B1 ATP8B4 ATR ATRNL1 ATRX ATXN10 ATXN7 AUTS2 AXDND1 B4GALNT2 B4GALNT3 B4GALT1 B9D1 BAALC BABAM2 BAG3 BAIAP2 BANP BARX2 BAZ1A BBS9 BBX BCAS3 BCAS4 BCAT1 BCL2L2-PABPN1 BCOR BEGAIN BEND6 BICC1 BICD1 BIN1 BIN3 BLK BLTP1 BMP6 BMP7 BMPER BMPR2 BNC2 BORCS5 BRCA1 BRCA2 BRD1 BRI3 BRIP1 BRME1 BTBD1 BTBD8 BTBD9 BTRC BUB1 C10orf90 C16orf90 C1GALT1 C1RL C1orf52 C2CD2 C2CD3 C7 C8orf34 CA10 CA12 CA3 CABCOCO1 CABIN1 CACNA1A CACNA1B CACNA1G CACNA2D3 CACNB3 CACNB4 CACNG3 CACNG4 CACNG5 CAD CADM2 CADM4 CADPS2 CALN1 CAMK4 CAMTA1 CANT1 CAPN15 CAPN8 CAPRIN1 CAPRIN2 CAPZA1 CAPZA2 CARD10 CARD11 CASK CASP10 CASQ2 CASS4 CAST CATIP CATSPERB CBLB CBX1 CBX2 CBX3 CBX8 CCDC102B CCDC137 CCDC148 CCDC15 CCDC171 CCDC3 CCDC40 CCDC57 CCDC6 CCDC61 CCDC77 CCDC85C CCDC88A CCDC91 CCM2L CCNL2 CCNY CCSER1 CCSER2 CCT7 CD36 CD55 CD82 CDC25A CDC34 CDC40 CDC42BPA CDC42BPB CDC42EP1 CDC42EP4 CDCA4 CDH12 CDH13 CDH18 CDH19 CDH2 CDH22 CDK11B CDK14 CDK17 CDK20 CDK5RAP3 CDK8 CDKAL1 CDKL3 CDKN2A CDKN2B CDR2L CEACAM1 CEACAM3 CELF2 CENPQ CEP112 CEP128 CEP131 CEP164 CEP170 CEP70 CEP76 CEP95 CFAP69 CGNL1 CHCHD3 CHD2 CHD8 CHFR CHIA CHMP2B CHMP4C CHODL CHORDC1 CHP1 CHRM3 CHRNA9 CHRNB3 CHST12 CHST8 CHST9 CHSY1 CHURC1-FNTB CIB2 CIB4 CILP CIT CKAP2L CKAP4 CKAP5 CLCN4 CLDN12 CLIC5 CLIC6 CLIP2 CLMN CLMP CLN8 CLNK CLNS1A CLOCK CLPTM1 CLTA CLTC CLVS1 CMIP CNBD1 CNKSR3 CNOT12 CNTLN CNTN1 CNTN3 CNTN5 CNTNAP2 COL11A1 COL12A1 COL14A1 COL18A1 COL1A1 COL22A1 COL4A1 COL4A4 COL5A2 COL6A5 COQ8A COQ8B CORIN CPB1 CPNE4 CPQ CPSF2 CRACDL CREB5 CRHR1 CRIP2 CRNKL1 CRPPA CRTAM CRTC3 CSMD1 CSMD3 CSRP3 CSTF3 CSTL1 CTCF CTDP1 CTNNA2 CTNNA3 CTNNBIP1 CTNND2 CTSB CTTNBP2NL CUEDC1 CUL2 CUL4B CUTC CWC22 CWC27 CYBRD1 CYP2A7 CYP2C19 CYP2F1 CYP39A1 CYTH1 CYTH3 CYYR1 DAB2IP DACT3 DAG1 DAPK2 DCAF10 DCAF12 DCAF8L2 DCBLD1 DCC DCDC2 DCLK1 DDHD1 DDX25 DDX3X DEAF1 DENND1A DENND2B DENND3 DENND5B DENND6A DEPDC4 DEPDC5 DEUP1 DHX35 DHX40 DHX58 DHX8 DIAPH2 DIAPH3 DIP2B DIP2C DIS3L2 DISC1 DIXDC1 DKK2 DLC1 DLG2 DLG5 DLGAP1 DLGAP2 DLGAP3 DLGAP4 DMD DMRTA1 DMTF1 DNAAF11 DNAH14 DNAH2 DNAH6 DNAI7 DNAJA1 DNAL1 DNASE1 DNHD1 DOCK10 DOCK4 DOCK8 DOK6 DPF3 DPH6 DPP10 DPP3 DPP6 DPPA4 DPY19L4 DPYD DRAM1 DRC11 DSCAM DSCAML1 DST DTNA DTWD1 DTX1 DUS2 DUSP2 DUSP22 DUSP26 DYNC1I1 DYNC2H1 DYRK1A DZANK1 EBF1 EBF3 EDA EDEM2 EFTUD2 EGF EGFR EHBP1 EHD2 EIF2B5 EIF3A EIPR1 ELAPOR2 ELF1 ELF4 ELMO1 ELP4 EML1 EML6 ENDOD1 ENDOV ENOPH1 ENOX2 ENTHD1 ENTPD3 ENTREP2 EPB41L2 EPB41L3 EPC1 EPC2 EPHA3 EPHA7 EPHB4 EPN1 EPN2 EPS8 EPSTI1 ERBB4 ERC1 ERG ERICH1 ERN1 ERP44 ESR2 ESRP1 ESRRG ETV4 ETV5 EVA1C EVI5 EXOC4 EXOSC10 EXT1 EYA4 EYS EZH1 F10 F11R F13A1 F8 FAAP100 FAF1 FAM117A FAM135B FAM171A2 FAM180A FAM20A FAM227B FARP2 FASN FAXC FBF1 FBLIM1 FBLN1 FBN2 FBN3 FBXL17 FBXL20 FBXO25 FBXO36 FBXO43 FBXW11 FCHSD2 FCRL6 FCRLA FDFT1 FER1L6 FGD4 FGF12 FGF13 FGF9 FGGY FHIT FHOD3 FKBP5 FLI1 FLT1 FLVCR2 FMN1 FMN2 FMO1 FN3KRP FOLR1 FOXK2 FOXO3 FOXO6 FOXP1 FOXP2 FRAS1 FREM2 FRMD4A FRMD5 FRMPD1 FRMPD3 FRY FRYL FSIP1 FSTL5 FUT3 FUT8 FUT9 FYB1 GAB1 GAB2 GAB4 GABRB1 GABRB3 GABRG3 GADL1 GALK1 GALNT13 GALNT14 GALNT5 GALNTL6 GATA4 GATA6 GATB GATC GATM GCLC GCSAML GDF15 GDPD1 GFPT2 GGA3 GJA3 GLCCI1 GLI2 GLIS1 GLIS3 GLO1 GLRB GLYAT GMDS GNA13 GNAI3 GNAL GNE GNG12 GNG2 GNG7 GNGT1 GNL2 GOLGA7 GOSR2 GPATCH2 GPC5 GPC6 GPCPD1 GPD1L GPHN GPM6A GPNMB GPR158 GPR37 GPRC5C GRB10 GREB1L GRHL2 GRID1 GRID2 GRID2IP GRIK1 GRIK2 GRIK4 GRIN2D GRIP1 GRK3 GRM5 GRM7 GRM8 GSAP GSG1L GSPT1 GSTM2 GTF3C4 GTPBP10 GYG1 HACD4 HAO2 HAUS2 HAUS6 HCN1 HCN2 HCRTR2 HDAC2 HDAC4 HEATR3 HEATR6 HECTD4 HELLS HELZ HERC2 HEXA HGS HGSNAT HID1 HIF3A HIP1 HIP1R HIPK2 HIVEP3 HJURP HLA-B HLTF HMG20A HMGCR HMGCS1 HMMR HNRNPA1 HNRNPA1L2 HNRNPUL1 HORMAD2 HOXC4 HPSE2 HRH1 HS2ST1 HS3ST3B1 HS3ST4 HSF2BP HSF5 HSP90B1 HSPG2 HSPH1 HTR7 HUNK HYDIN IARS1 ICA1 IDE IFI27 IFIH1 IFT122 IFT38 IFT43 IFT57 IFT74 IFT80 IFTAP IGF2BP1 IGFBP7 IGSF11 IGSF23 IL12RB1 IL15 IL15RA IL1RAPL1 IL1RAPL2 IL23R IL2RB IL34 ILRUN IMMP2L IMPACT ING5 INPP4B INPP5A INPP5B INTS12 INTS2 INTS7 INTU IQCH IQCK IQGAP3 IQUB IRAG1 IREB2 ITCH ITGA4 ITGAV ITGB1 ITGB3 ITGB4 ITGB5 ITGBL1 JADE2 JAK2 JPH1 JPT2 KANK4 KANSL1 KAT7 KATNAL1 KATNIP KCNA2 KCNAB1 KCNB2 KCND3 KCNG3 KCNH7 KCNH8 KCNJ1 KCNJ16 KCNK10 KCNMA1 KCNMB2 KCNN3 KCNQ4 KCTD16 KCTD8 KDELR3 KDF1 KDM1A KDM4C KDM5A KDM5D KDM6A KHDC1 KHDRBS2 KIAA0753 KIAA0825 KIAA1210 KIAA1217 KIAA1328 KIAA2012 KIF11 KIF16B KIF23 KIF24 KIF26B KIF3C KIF4A KIF6 KIFAP3 KIRREL3 KLF5 KLHDC1 KLHL1 KLHL10 KLHL18 KMT2C KMT5B KRAS KRT75 KRTAP4-7 KSR1 KTN1 KYAT3 KYNU L3MBTL4 LAMA3 LAMA5 LAMB4 LAMP1 LARGE1 LCA5 LCK LDAH LDLR LGI2 LHPP LINGO1 LINGO2 LIPC LIPE LIPH LIPI LITAF LLGL2 LMNB2 LMO7 LNPEP LOXHD1 LPL LPO LPP LRBA LRCH1 LRFN5 LRGUK LRMDA LRP1B LRP3 LRP6 LRRC23 LRRC39 LRRC3B LRRC4C LRRK1 LRRTM4 LSAMP LSM11 LSR LSS LTBP2 LTN1 LUC7L2 LUC7L3 LUZP1 LUZP2 LYPD3 LZIC LZTS1 M1AP MAB21L3 MACROD2 MAFG MAG MAGI1 MAGI2 MAGI3 MALRD1 MAML3 MANSC1 MAP1LC3B MAP2K3 MAP2K4 MAP2K5 MAP2K6 MAP3K1 MAP3K10 MAP3K13 MAP3K15 MAP3K2 MAP4K1 MAP4K3 MAPK1 MAPK14 MAPK8IP3 MAPKAPK2 MAPKAPK5 MAPT MARCHF1 MARCHF10 MAST3 MAST4 MBNL1 MBNL2 MBTD1 MC2R MCF2L MCF2L2 MCTP1 MCU MCUB MDGA2 MECOM MED1 MED15 MED16 MED9 MEGF11 MEIS2 MELK MET METAP1D MGAT4C MGAT5 MGLL MGMT MIB1 MICALL1 MICU1 MID2 MIDEAS MINDY4B MIPEP MIPOL1 MKLN1 MLIP MLLT1 MLLT10 MLLT3 MMP15 MMP16 MNAT1 MON2 MPDZ MPP3 MRAP2 MREG MROH1 MROH7 MROH9 MRPS22 MRPS9 MSH2 MSI2 MTA3 MTAP MTCL1 MTDH MTFMT MTFR1 MTHFD1 MTM1 MTREX MTUS1 MXRA7 MYADM MYBL2 MYL12B MYLK MYO18A MYO1E MYO3A MYO5B MYO9A MYO9B MYOCD MYOM1 MYT1L N4BP2 NAALADL2 NALCN NALF1 NAP1L4 NAPG NARS2 NASP NAV2 NBEA NBR1 NCALD NCEH1 NCMAP NCOA3 NCOR1 NCOR2 NDRG3 NDUFB6 NEB NEBL NECAB1 NECAB3 NECTIN1 NECTIN2 NEFH NEGR1 NEK1 NEK10 NEK7 NELL1 NELL2 NEMF NETO1 NF1 NF2 NFIC NFIX NFYC NHS NHSL1 NIPAL2 NKAIN2 NKD1 NLGN1 NLGN4X NMNAT2 NNMT NOL11 NOMO1 NOS1 NOSTRIN NOTCH2 NOX4 NPAS3 NPIPB2 NPSR1 NPTN NPTX2 NR3C2 NR4A1 NR6A1 NREP NRG1 NRG2 NRG3 NRIP1 NRIP2 NRXN1 NRXN2 NRXN3 NSG2 NSUN7 NTM NTNG1 NUBPL NUCB2 NUDCD3 NUDT12 NUMBL NUP160 NUP210L NUP85 NUP98 NWD1 NWD2 NXN NXPE3 NXPH1 NYAP2 NYNRIN OCA2 ODAD2 OIP5 OLFM3 OPA3 OPCML OR2L13 OR52A1 OS9 OSBPL1A OSBPL5 OTOP2 OTOP3 OTUD1 OTUD4 OXR1 P4HB PABPC1 PACRG PACS1 PAG1 PAK1 PAK5 PALLD PAPLN PAQR5 PARD3 PARD3B PARL PARVB PAX5 PAX6 PAXIP1 PC PCBP3 PCDH10 PCDH11X PCDH15 PCDH19 PCDH7 PCDH9 PCED1B PCM1 PCMT1 PCNT PCNX2 PCYT2 PDE4B PDE4D PDE4DIP PDIA5 PDPR PDS5A PDSS2 PDZD2 PDZRN4 PEAK1 PEX1 PEX14 PEX5L PFDN1 PGAP3 PGAP4 PGR PHACTR1 PHACTR3 PHF2 PHF20L1 PHF21A PHF24 PHF3 PHF6 PHF7 PHKB PHLPP1 PHYHIPL PI16 PIBF1 PIGL PIGX PIK3R3 PIP5K1C PITPNC1 PKD1 PKHD1 PKM PKN1 PKNOX2 PKP2 PLA2G15 PLA2G4A PLA2G4C PLB1 PLCB4 PLCD3 PLCG1 PLCH1 PLCL1 PLCXD3 PLCZ1 PLD3 PLEC PLEKHA2 PLEKHA5 PLEKHA6 PLEKHG4B PLK5 PLPP3 PLPPR4 PLSCR4 PLXDC2 PLXNA2 PLXNA4 PLXNC1 PMEPA1 PMFBP1 PNPLA7 POC1A POC1B POLD3 POLR3G POP4 POT1 POU2AF1 POU2F2 POU6F2 PP2D1 PPARA PPFIA1 PPFIA2 PPIE PPM1D PPM1E PPM1N PPME1 PPP1R13L PPP1R9A PPP2R2D PPP3R1 PPP6R3 PRDM15 PRDM16 PRKCA PRKCE PRKCI PRKD3 PRKG1 PRKN PRPF8 PRPS1 PRPSAP2 PRR15L PRR5L PRRC2A PRRG4 PRTG PSD PSG5 PSIP1 PSMA5 PSMA8 PSMB9 PSMD5 PSMF1 PTBP2 PTBP3 PTDSS2 PTEN PTK2 PTPN1 PTPN13 PTPN14 PTPRB PTPRC PTPRD PTPRG PTPRM PTPRN2 PTPRQ PTPRR PTPRT PTPRZ1 PUF60 PUM2 PUM3 PXDNL QRSL1 QSER1 RAB10 RAB11FIP3 RAB11FIP5 RAB27B RAB2A RAB31 RAB37 RAB3IP RAB40B RAB8B RABGAP1L RAD18 RAD23A RAD51B RAD51C RAD54B RALGAPA2 RALGAPB RALYL RANBP17 RAP1GDS1 RAPGEF2 RARRES1 RASA2 RASGRF1 RB1 RBBP5 RBBP8 RBFOX1 RBFOX3 RBL2 RBM23 RBMS3 RECK RECQL5 RELN RETREG1 REV3L RFC2 RFX3 RGL1 RGMA RGS12 RGS3 RGS6 RGS9 RGS9BP RHBDF2 RHBG RHOA RHOD RHPN2 RIC3 RIMS1 RIMS2 RIPK1 RIPK2 RIPOR3 RNF111 RNF139 RNF157 RNF169 RNF170 RNF213 RNF216 RNF220 RNLS ROBO1 ROBO2 ROCK1 ROPN1L ROR1 RPGRIP1L RPH3AL RPL3 RPL37A RPRD1B RPS24 RPTOR RREB1 RSBN1 RSF1 RTCA RTF1 RTN3 RTN4 RUFY1 RWDD4 RYR1 RYR2 RYR3 SAE1 SAGE1 SAMD12 SAMD3 SAMD8 SAMSN1 SAP30BP SAP30L SARM1 SAXO1 SAXO5 SBF2 SBNO1 SBNO2 SBSPON SC5D SCAF1 SCAF11 SCAF4 SCAPER SCARA3 SCGB2B2 SCMH1 SCML4 SCN1A SCUBE1 SDC4 SDCBP2 SDK1 SDK2 SEC14L1 SEC16B SECTM1 SEL1L2 SELENOT SEMA3A SEMA3D SEMA3E SEMA5A SENP7 SEPTIN10 SEPTIN4 SEPTIN9 SERP1 SERPINA1 SERPINA5 SGCZ SGTA SH3BGRL SH3BGRL2 SH3BP5 SH3GL3 SH3PXD2B SH3RF1 SHANK2 SHQ1 SHTN1 SIGLEC7 SIPA1L3 SIRT7 SKAP1 SKIL SLC10A7 SLC12A2 SLC14A2 SLC16A1 SLC16A7 SLC16A8 SLC1A7 SLC20A2 SLC22A14 SLC22A23 SLC22A24 SLC24A3 SLC24A4 SLC25A13 SLC25A19 SLC25A33 SLC25A5 SLC26A5 SLC27A6 SLC35D4 SLC35F1 SLC38A10 SLC38A12 SLC38A4 SLC38A6 SLC39A11 SLC39A13 SLC39A2 SLC43A2 SLC4A10 SLC4A4 SLC67A1 SLC6A12 SLC6A4 SLC8B1 SLC9A8 SLC9A9 SLFN11 SLFN12L SLFN13 SLFNL1 SMAD3 SMAD4 SMARCC1 SMARCD1 SMC6 SMCHD1 SMG5 SMIM14 SMO SMPD3 SMU1 SMURF2 SMYD3 SNAPC3 SNCA SND1 SNED1 SNTG1 SNX1 SNX11 SORCS1 SORCS3 SOX13 SOX5 SPACDR SPAG1 SPAG16 SPAG17 SPAG9 SPAST SPATA21 SPATA3 SPATC1 SPECC1 SPECC1L SPEF2 SPIDR SPINT1 SPIRE2 SPOCK1 SPTAN1 SPTB SPTBN1 SPTBN4 SPTLC3 SPTY2D1 SQLE SRBD1 SRCAP SREK1IP1 SRPK1 SSPN ST6GAL2 ST7 ST8SIA2 STAG1 STAT3 STAT5B STEAP1 STEAP2 STIM1 STK10 STK11 STK24 STK3 STON2 STOX2 STPG2 STRADA STRN4 STXBP1 STXBP4 STXBP5 STXBP5L STXBP6 SUGCT SUMF1 SUN1 SUPT3H SUPV3L1 SUSD4 SUSD5 SV2C SYCP2 SYMPK SYN3 SYNDIG1 SYNE1 SYNGR3 SYNJ2 SYT14 SYT16 SYT7 SYT9 TAB1 TACR1 TAF1 TAF11 TAFA1 TAFA2 TAL1 TANC2 TANGO2 TAOK1 TAOK3 TBC1D16 TBC1D22A TBCD TBX15 TBXAS1 TCF12 TDRD3 TECPR2 TEK TENM2 TENT2 TENT5A TERB1 TESC TEX14 TEX35 TEX9 TFEC TGFB3 TGFBR2 THADA THAP3 THOC1 THOC2 THOC7 THSD4 THSD7A TIAM2 TJAP1 TLCD4 TLE1 TLE3 TLK2 TLN2 TLR5 TM6SF1 TMC4 TMC5 TMCC3 TMEFF2 TMEM106A TMEM108 TMEM11 TMEM128 TMEM130 TMEM131 TMEM132C TMEM132E TMEM179 TMEM200C TMEM243 TMEM266 TMEM53 TMEM64 TMEM94 TMPRSS11F TMPRSS15 TMTC1 TNC TNFSF10 TNK2 TNPO1 TNPO3 TNRC6C TOM1L2 TOP1 TOP1MT TOP3A TOR1A TP53 TP53BP2 TPGS1 TPM1 TPO TPP1 TRAF6 TRAPPC3 TRAPPC3L TRAPPC8 TRDN TRHDE TRIM29 TRIM37 TRIM55 TRIM67 TRIOBP TRIP12 TRIT1 TRMT10C TRMT2A TRPT1 TRPV2 TRPV5 TSGA10 TSHZ2 TSLIG3A TSNARE1 TSNAX TSPAN13 TSPAN17 TTBK2 TTC21A TTC28 TTC34 TTC39B TTC39C TTC7B TTLL6 TTLL7 TTN TTPA TTYH3 TUBGCP6 TULP3 TUT4 TWIST2 TXNDC5 TYRO3 TYW3 UBASH3B UBE2K UBE2Z UBE3D UBN1 ULK2 UNC13A UNC13B UNC13C UNC45A UNC5C UNK UNKL UPK3B USH2A USP25 USP32 USP34 USP35 USP48 USP54 USP8 USP9X UST UTP18 UTY VAPA VAV1 VAV2 VAV3 VEGFB VMP1 VNN2 VOPP1 VPS13B VPS29 VWC2L WARS2 WASHC5 WDFY1 WDHD1 WDR20 WDR3 WDR45B WDR47 WDR7 WDR70 WDR89 WDTC1 WFIKKN2 WNK1 WNT2B WNT3 WNT5B WRNIP1 WWOX WWTR1 XKR4 XPO4 XRCC4 XRCC5 XXYLT1 XYLT1 YAP1 YJU2B YPEL1 YPEL2 YTHDC1 YWHAG ZBBX ZBTB16 ZBTB20 ZBTB38 ZBTB4 ZBTB44 ZBTB8A ZC2HC1A ZC2HC1C ZCCHC7 ZDHHC11 ZDHHC7 ZEB1 ZFAT ZFHX3 ZFP69 ZGRF1 ZKSCAN1 ZKSCAN5 ZMAT4 ZNF134 ZNF225 ZNF248 ZNF273 ZNF28 ZNF318 ZNF335 ZNF350 ZNF365 ZNF385D ZNF407 ZNF423 ZNF474 ZNF507 ZNF536 ZNF618 ZNF652 ZNF675 ZNF696 ZNF705A ZNF724 ZNF768 ZNF793 ZNF804A ZNF804B ZNF827 ZNF829 ZNF91 ZNG1C ZNG1E ZNRF3 ZPLD1 ZRANB3 ZSCAN18 ZWILCH ZYG11A
